Paper: PMC4154636
Source: Rummagene, which extracts columns of genes from supplementary tables. Genes are given as human symbols even where the study used another organism, and not in the table's order.

Column: pcbi.1003825.s011.xlsx-HGMD_gene-Gene
Caption: the DM class. All HGMD Pro annotations used in the models are included in **Table S10**  Annotations of HGMD variants and genes. Phenotypes are listed in column A. For variants, columns B–H list genomic location, reference and risk alleles, PubMed identifiers, and mutation consequence type. For genes, column B lists HUGO identifier.(XLSX)  Click here for additional data file
Genes (211): GLI3, GDNF, UBQLN2, OPA3, MSRB3, PLA2G2A, SLITRK6, MAGEE1, TRPV4, PDE6B, PDE6A, CLDN14, CHST14, TPRN, HFE, FREM2, HCN4, ENG, PLEC, KCNA1, ABL2, MTNR1B, RNF114, PCDH19, LHFPL5, COL8A2, CLCN2, SCNN1A, BRCA1, CACNA1A, PRX, FSCN2, SLC17A8, GNAS, CASQ2, VHL, SLC33A1, IGSF1, CDH23, PCARE, KRT8, CDKN2B, NOTCH2, NIPA2, GJB2, IRAK3, SYNE2, TMPRSS6, PKD2, WDR36, PKD1, SNAP29, VSX1, PAX4, IDH3B, SNTA1, ACTN2, POMC, THBD, HMCN1, FOXD4, SERPINC1, TNFSF8, COL6A3, TOPORS, GIPC3, UGT1A1, RGS2, FGF8, TUBA1A, SLC25A22, GJA5, NOTCH3, ZNF513, FOXE3, MAGED2, FRMD7, BAP1, CNTNAP2, RAB23, GCNT2, ANGPTL3, SOX10, RAD50, GHSR, ATP1A2, GJB6, VEGFA, PRPH, MC1R, PMP22, IGFBP7, TSHR, SCN1A, KCND2, KMT2A, SLC16A12, VSX2, KCNE5, KCNV2, BSCL2, CDKN1C, DCTN1, PPARG, TRPM2, SATB2, MAF, LITAF, LOXHD1, ALDH7A1, MAGEA3, SLX4, KCNE3, KCNJ11, SH3GL1, NOTCH1, CAV1, PITX1, FOXC1, CDKN1B, HAMP, KCNMA1, NEFM, HNF1A, GBA1, SH3TC2, MED25, EGR2, DUOXA2, NTF4, HOXD10, NEFH, SCN5A, COL11A2, RBP3, SLC9A6, FOXH1, ZEB2, MYOC, ACTG1, FGF3, TGFBR2, LTBP2, BFSP2, RAX2, FOXE1, DES, RPGR, LIFR, KCNA5, KCNQ3, TGM2, HOXA4, XRCC2, PSPN, SETX, ESR1, MUTYH, SIRT1, LIPG, ERCC4, PDX1, PRPH2, ALS2, PKHD1, PTGIS, CACNA1C, CITED2, NRG1, VDR, PON3, COL6A1, BARD1, ATP13A2, AR, MFSD6L, SLC40A1, FBN1, PRF1, RP1L1, ABCB6, MYH11, NEDD4L, NHLRC1, PCDH15, SCN4B, PRKCG, EYS, GFER, ROM1, PDE6C, THRA, PRICKLE1, MYLK2, DNAJC19, NKX2-1, TTN, FLG, TREX1, SREBF1, CREBBP, CLCN1, PITX3, AIP, COMT, NR4A2, OGG1, CAV3, TNNT2, CRYAA, GJA3
